Gene lists read by software from the paper's tables and supplementary files (Rummagene). Names were converted to human gene symbols, whatever the organism studied; row order is not kept.

Genes (7): AQP4 AZI2 CA4 STAB1 SYCN TRAM1 VPS13B
Column: Table5.xlsx-蛋白功能总览-KO_name
Caption: Click here for additional data file

Paper: PMC8672438
